Paper: PMC10902324
Source: Rummagene, which extracts columns of genes from supplementary tables. Genes are given as human symbols even where the study used another organism, and not in the table's order.

Column: 41467_2024_Article_45099.nxml-Table_1-Gene
Genes (31): AGRN ALG14 ALG2 CHAT CHRNA1 CHRNB1 CHRND CHRNE CHRNG COL13A1 COLQ DOK7 DPAGT1 GFPT1 LAMA5 LAMB2 LRP4 MUSK MYO9A PLEC PREPL RAPSN RPH3A SCN4A SLC18A3 SLC25A1 SLC5A7 SNAP25 SYT2 UNC13B VAMP1

Column: 41467_2024_Article_45099.nxml-Table_2-CMS_causal_gene
Genes (10): AGRN COL15A1 HMCN1 HSPG2 ITIH5 LAMA2 MMRN1 PLEC USH2A VCAN

Column: 41467_2024_45099_MOESM4_ESM.xlsx-Supplementary_Dataset_2-gene
Genes (25): AARD AHNAK APCDD1 ARHGEF37 CCDC38 CSF2RB ETFBKMT FCER1A GZF1 KLHDC3 LIPM MAN2B1 MKI67 NACC1 PARS2 PSMB11 RDH13 RFC3 SGSM1 STON2 SYT8 TNNI2 VPS37C YBX3 ZNF614

Column: 41467_2024_45099_MOESM4_ESM.xlsx-Supplementary_Dataset_3-Unnamed_0
Genes (304): AATF ABCB5 ACACA ACAD10 ACOT2 ADAM28 ADAM8 ADAMTS9 ADGRA2 AGRN AHNAK2 ALG14 ALG2 AMDHD1 AMPD1 ANKRD12 ANKRD18A ARMC5 ASB10 ATAD3B ATAD3C ATP6V0A4 BAHCC1 BAIAP3 BIN2 BLK BLTP1 BMS1 C10orf120 C17orf78 C1GALT1C1L C1orf167 C1orf94 C2CD3 CACNA1S CASP5 CCDC171 CDH23 CDH3 CES5A CFAP46 CFAP57 CFB CFHR5 CHAT CHD6 CHGB CHIT1 CHRNA1 CHRNB1 CHRND CHRNE CHRNG CHTF18 CIMAP1B CLCNKB CLIP2 CLTCL1 CNBD1 CNTN3 COL13A1 COL15A1 COL6A5 COLQ CPA6 CREB3L4 CRELD1 CYP2A6 DDIAS DDX52 DDX55 DEFB115 DGLUCY DHRS11 DIP2A DMXL2 DNAAF1 DNAAF8 DNAH10 DNAH11 DNAH17 DNAH2 DNAH3 DNAH7 DNAH8 DOK7 DPAGT1 DPYD DRC11L DTHD1 DUSP14 DYNLT2 ECEL1 ELP1 EPS8 ETV3L FAAP100 FAM131C FAM186A FAM209B FASN FAT4 FBN2 FCGBP FGL1 FHAD1 FHOD3 FLG FLG2 FMN1 FNIP2 FYB2 GFPT1 GFY GMPPB GOT1L1 GPHRA GRIN3B HEATR1 HLA-A HLA-DQB1 HLA-DQB2 HMCN1 HMCN2 HNF1B HSPG2 HYDIN HYI INF2 IP6K3 ITIH5 KIF13B KRT23 KRT6A KRT79 LAMA2 LAMA5 LAMB2 LAMB4 LARP7 LBP LDLRAD1 LEFTY2 LHX1 LILRA1 LMAN1L LMO7 LOXL3 LRFN3 LRGUK LRP2 LRP4 LRRFIP1 LURAP1 LYZL2 MAMDC4 MAP1A MCAM MCM8 MICALL2 MINDY4 MKI67 MRM1 MROH2B MROH5 MROH7 MSR1 MTUS1 MUC12 MUC16 MUC17 MUC19 MUC22 MUC3A MUC4 MUC5B MUSK MYBPC2 MYH15 MYO10 MYO15B MYO19 MYO9A MYOM2 NBEA NCKAP5L NKPD1 NLRC5 NOL8 NOTCH4 NPHP3 NUMA1 OBSCN OR10G9 OR52E6 OTOP1 PADI3 PALD1 PCDHGA6 PDE4DIP PDPR PHRF1 PIGW PKD1 PKD1L2 PLB1 PLEC PLEKHA4 PLIN4 PMS2 POLE POLQ PPFIBP2 PPP2R3A PREPL PRRT3 PSG5 PTPN14 RAD51AP1 RADIL RAPSN REST RP1 RP1L1 RPH3A RPL3L RPTN SCN4A SEC16A SELENOO SERHL2 SFI1 SH3PXD2B SHARPIN SHROOM3 SIGLEC12 SLC18A3 SLC25A1 SLC28A1 SLC35F2 SLC44A4 SLC49A3 SLC5A7 SLC60A2 SLCO4A1 SLFN13 SMTN SNAP25 SNAP47 SPAG11A SPATA31F1 SPATA6L SPTA1 SPTBN5 SRMS SYNE1 SYT2 TASOR2 TBC1D3G TDRD6 TENM2 TG THOC3 TIAM1 TLL2 TLN2 TLR1 TLR10 TLR6 TMEM247 TMTC1 TNC TNXB TOR2A TRPM1 TTC3 TTLL3 TTN TXNDC2 UBE2D1 UGT2B15 UNC13B UNC13C USH2A USP17L2 USP20 USP8 VAMP1 VCAN VTCN1 VWA5B2 WDSUB1 WNK1 ZAN ZC3H3 ZFHX3 ZNF273 ZNF343 ZNF469 ZNF705B ZNF778 ZNF836 ZNHIT3 ZP4

Column: 41467_2024_45099_MOESM4_ESM.xlsx-Supplementary_Dataset_5-SYMBOL
Genes (14): AGRN AUP1 BHLHE40 CHGB COL15A1 CYP21A2 HSPG2 HTRA2 LAMA2 LDLRAD2 LOXL3 TNC TNXB VCAN

Column: 41467_2024_45099_MOESM4_ESM.xlsx-Supplementary_Dataset_5-HGNC_ID
Genes (13): AGRN AUP1 CHGB COL15A1 CYP21A2 HSPG2 HTRA2 LAMA2 LDLRAD2 LOXL3 TNC TNXB VCAN

Column: 41467_2024_45099_MOESM4_ESM.xlsx-Supplementary_Dataset_6-SYMBOL; 41467_2024_45099_MOESM4_ESM.xlsx-Supplementary_Dataset_6-Gene; 41467_2024_45099_MOESM4_ESM.xlsx-Supplementary_Dataset_6-HGNC_ID
Genes (11): ACOT2 C2CD3 CDH3 FAAP100 FCGBP GFY PPFIBP2 PTH2 RPTN SLC17A7 USP8
